Paper: PMC6037202
Source: Rummagene, which extracts columns of genes from supplementary tables. Genes are given as human symbols even where the study used another organism, and not in the table's order.

Column: main.nxml--Gene
Caption: SV analysis revealed six potentially pathogenic variants in 440 (1.4%) probands (**Table 4**)  Structural Variants Passing Filtering StepsFLCNPTENSMAD4TSC1TSC2FH
Genes (6): PTEN TSC1 SMAD4 FLCN FH TSC2

Column: mmc6.xlsx-Sheet1-Table_S6_Filtered_SNVs_and_indels_deemed_pathogenic_or_likely_pathogenic_by_ACMG_assessment_and_structural_variants_passing_filtering_steps
Caption: tumor, and colorectal cancer was the second (9.9%). Prior genetic testing is described in **Table S6**  Table S6. Filtered SNVs and Indels Deemed Pathogenic or Likely Pathogenic by ACMG Assessment and Structural Variants Passing Filtering Steps
Genes (18): FLCN TSC2 FH BRCA1 PTEN PALB2 TSC1 SMAD4 SDHB CDKN1B MSH2 MLH1 CHEK2 ATM EXT2 NF1 MAX BRCA2

Column: mmc3.xlsx-Table_S3-Table_S3_Full_and_filtered_gene_list
Caption: genes listed in a 2014 review of CPGs1 (n = 114; gene list in **Table S3**)  Table S3. Full and Filtered Gene List
Genes (131): BRIP1 PALB2 PTCH1 RHBDF2 PRKAR1A VHL SLC25A13 CDC73 STK11 HNF1A CBL SBDS CDK4 FANCB SH2D1A ERCC4 SERPINA1 FANCC TSC2 CYLD PHOX2B POLE WAS GJB2 DOCK8 EXT2 RECQL4 TGFBR1 TSC1 FAS HMBS AIP ATM BLM BUB1B PTPN11 RAD51D GPC3 NTHL1 BAP1 ITK PTEN CDKN1C COL7A1 FLCN MET ALK BRCA2 CDKN2A RUNX1 EZH2 GBA1 BMPR1A FANCA FANCE PRF1 XPA XPC FANCF ERCC2 TERT SUFU EXT1 DDB2 UROD HRAS ERCC5 STAT3 APC SMAD4 EGFR SLX4 MAX BRCA1 DIS3L2 KIT NBN FH MSH6 MTAP ABCB11 POLD1 TP53 RB1 PMS2 HFE RAD51C SMARCA4 MUTYH PDGFRA RET ELANE CDKN2B FAH SDHD PMS1 WT1 MSH2 CEBPA NSD1 MEN1 WRN ERCC3 FANCI SOS1 EPCAM GATA2 FANCL DKC1 NF2 CDH1 DICER1 FANCM SDHAF2 SDHA FANCG CDKN1B NF1 SMARCB1 POLH SRY SDHB AXIN2 CHEK2 PRSS1 MLH1 CEP57 SMARCE1 FANCD2 SDHC TMEM127

Column: mmc3.xlsx-Table_S3-Unnamed_1
Caption: genes listed in a 2014 review of CPGs1 (n = 114; gene list in **Table S3**)  Table S3. Full and Filtered Gene List
Genes (83): FLCN TSC2 EPCAM STK11 KIT BAP1 SMARCB1 BRCA1 TP53 GATA2 CHEK2 PTCH1 CDH1 NF2 NF1 MUTYH APC RAD51C DDB2 XPA ERCC4 PMS2 ATM RET CEBPA SMAD4 AXIN2 MLH1 SDHB RAD51D VHL SDHD TGFBR1 EGFR CDC73 SMARCA4 AIP TMEM127 SUFU POLH SDHC SDHA PHOX2B HFE RUNX1 DICER1 HNF1A CDKN2A RB1 MEN1 FH SDHAF2 BMPR1A WT1 CYLD CDKN2B TSC1 CDKN1B XPC SMARCE1 BRIP1 EXT2 SERPINA1 ERCC3 EXT1 POLD1 ALK POLE MET PTEN CDK4 MSH2 MAX NTHL1 PDGFRA ERCC2 SRY BRCA2 PRKAR1A PALB2 MSH6 ERCC5 RHBDF2
